Gene lists read by software from the paper's tables and supplementary files (Rummagene). Names were converted to human gene symbols, whatever the organism studied; row order is not kept.

Genes (96): ADAMTS6 ADAMTS9 ALK APLNR B3GAT1 B3GAT2 CCDC102A COL4A5 CREB3 CRYAB CTPS2 CYB561 CYP2J2 CYP3A4 DAZ3 DCAF13 DDX52 DLAT DNAJC14 DNAJC17 DR1 DYNC2H1 EEF1G ELOVL3 ESRRB FBL FBN1 FH GMPPB GPN2 GSPT2 GTPBP4 HEATR1 HRC HSPA4L IDH3A INPP4B INSR IPO5 KANK1 KARS1 KCTD10 KIFC3 KLHL27 KRTAP10-1 LMNB2 MAN1A1 MRC1 MRPL1 MRPL4 MRPL41 MTCH2 MTR NDUFA13 NDUFAB1 NDUFB10 NDUFB6 NOTCH2 OGDHL OR10P1 PAF1 PDCD11 PDE6D PFKFB1 PHB2 PPIH PPIL1 PRPF38B PTCHD1 PTPN12 RCL1 RGL1 RPA1 RPL23 RPL35 RPL7A RPS21 RPS9 RRM2B RRS1 RUVBL1 SEC14L4 SLC24A2 SLC7A4 SLK SORL1 SRRM1 SUN1 SVIL TMEM184C TRAPPC8 UQCRC2 VPS39 WDR3 XPO1 ZCCHC9
Column: pgen.1002438.s004.xls-Table_S1-Unnamed_5
Caption: was highly robust and identified 151 genetic modifiers that suppressed Q35 aggregation (Figure 1A, **Table S1**)  Exhaustive list and description of all RNAi targeted genes that suppressed Q35 aggregation.(XLS)  Click here for additional data file

Paper: PMC3248563
